Source: Rummagene, which extracts columns of genes from supplementary tables. Genes are given as human symbols even where the study used another organism, and not in the table's order.

Genes (39): ACSBG2 ANKRD11 ARHGAP8 CEACAM16 CITED1 COL16A1 CPXM2 CRB2 DEFB127 DEFB128 DHX58 DOCK6 EGF ELL ERAL1 EXD3 FARP1 FREM1 HNRNPCL1 IL4R METTL13 MIA2 MPRIP NAT2 NOTCH1 NOX4 OGFR PCLO PHC1 PKD1L2 PRAMEF1 SHD TEX11 TMC8 TOM1 TRIM2 TTYH2 ULBP2 VIPR2
Column: 13073_2024_1403_MOESM3_ESM.xlsx-Table_S4B-Unnamed_11

Genes (116): ANKRD11 ATP11B ATP2B4 ATP2C2 ATP6V1C2 BAZ2B C1QTNF6 C8orf34 CAB39L CACHD1 CACNA1S CCDC160 CD302 CD82 CITED1 COL16A1 COL6A1 CREB5 CSMD1 CTNNA3 CXXC5 CYRIB DACH2 DEFB126 DEFB127 EGF EPB41L3 EPDR1 ERBB4 ERICH6 EVA1C FAM234A FARP1 FREM1 FRMD4B FRRS1L GRIN2A GRTP1 GUCY1A2 HBZ HSPB9 IGF2BP3 IQGAP2 KAT2A KIF5A KLHL13 LINGO1 LY75 MAGI2 METTL13 MGAT5 MRPL23 MSRB3 MUC12 MUC3A MYO9A NALF1 NAT2 NEK10 NME8 NOTCH1 NOX4 NPRL3 NRG3 NUP205 OGFR PAK5 PCLO PDE4D PEX2 PFKFB3 PIN4 PLAC1 PMEPA1 POLR3B PPEF1 PRAMEF2 RAB11FIP3 RAB5C RASA3 RBFOX1 RPS4X RYR2 RYR3 SAMD12 SCEL SEMA4D SHD SHKBP1 SIRPA SLC28A1 SLIT3 SMOC2 SORCS2 SPRY2 SPTBN4 SSTR3 ST8SIA6 STXBP5 SYT13 THAP7 TMEM132D TMEM255A TOM1 TOMM7 TSPAN16 TYW1B ULK4 VEPH1 VIPR2 XKR6 XXYLT1 ZDHHC19 ZNF423 ZNF536 ZNF619
Column: 13073_2024_1403_MOESM3_ESM.xlsx-TableS4C-Unnamed_1

Genes (17): ABO APOE ARK2N DNAJA4 ERAL1 FTO GCKR HNF1A IL6R LEPR MARCHF8 MTHFR NLRP3 PSMB5 SLC12A7 TRIM58 ZPR1
Column: 13073_2024_1403_MOESM3_ESM.xlsx-TableS4E-Unnamed_11

Genes (5): AXIN1 FAM234A GCKR LUC7L RGS11
Column: 13073_2024_1403_MOESM3_ESM.xlsx-TableS4F-Unnamed_11

Paper: PMC11549770
